Source: Rummagene, which extracts columns of genes from supplementary tables. Genes are given as human symbols even where the study used another organism, and not in the table's order.

Genes (24): ACTB, ACTN4, CAPZB, CD2AP, DSTN, FLNA, FLNB, GYS1, INF2, IQGAP1, LRPPRC, MYH10, MYH9, MYL6, NCKAP1, NDUFA11, NDUFS1, NUBPL, OXSM, PDLIM1, RPN1, SLC3A2, SLC7A11, TLN1
Column: JCMM-29-e70945-s002.xlsx-Table1-Supplementary_Table_1_disulfidptosis-related_genes

Paper: PMC12611608
